Paper: PMC10104878 (part 10 of 99)
Source: Rummagene, which extracts columns of genes from supplementary tables. Genes are given as human symbols even where the study used another organism, and not in the table's order.

Column: 41419_2023_5788_MOESM3_ESM.txt--Unnamed_37
Caption: on five independent GBM expression datasets for all the human TFs [33] (Supplementary Table **S2**)  Supplementary Table S2
Genes (1048): ZSCAN32 LMAN1L MT1E ZNF211 RBFA CLIC1 KRT6B KANSL1L DLG3 GMEB2 SPEF1 SCN3A CENPV BTNL3 CGNL1 GPR68 SNRNP200 NDUFA3 ZSWIM8 HSPA13 MS4A1 FEM1C STEAP3 ADRA1B PCDH17 PMS1 SLC51A MCM6 ACTL6A CD40LG PTPRU CYP24A1 SUV39H2 PAXBP1 ZNF430 TNK2 CR2 SMG7 GFER GPSM2 C8orf74 PAK1IP1 BARHL1 KRT71 SLC17A2 ZFAND5 HR ADRB1 FPGS MELK GRPEL1 KLHL22 TIGD1 PAOX GPR143 CASP2 RNF208 ZKSCAN7 HOXD9 PIP5K1C SOX15 LRRC58 CNIH2 ELSPBP1 INTS15 DOT1L CCR6 GUCA2A AGRN BSN DUSP12 ATP5F1C WWC3 GID8 MTA3 BRWD1 TADA2A SMAD4 DIPK1C HOOK3 BRICD5 PAX2 ALDH1A3 BLMH ATP2A3 SNX27 ZYX AIM2 ANP32E DNMT1 DCTN3 CNTRL MMP25 NAA38 STH CCR2 NFKB2 SPAG5 ATP13A1 RUSF1 KLRC3 ECI1 RFFL CIMIP4 DDX23 NDUFB7 NCLN IPO9 PRR3 PRODH2 TJP3 SH3TC1 FOXB1 EPB41L4A CUL7 HTR3B NELFA DLL1 SLC35A3 TCERG1 SUGP2 ZNF429 ROS1 AP5Z1 MED1 DNASE1 ZNF566 REV1 LIMS2 ZMYM3 FNBP4 VIM NSD1 ARSB TNS4 VCF1 ARHGEF26 MBD1 GTSF1L MTA1 HOXA9 ITGBL1 A4GALT PTCH1 ASF1A LTC4S LRRN4 KAT6A CHAMP1 RBMS3 BICRA SLC6A5 RFX1 MCF2 TAF4 SLC25A24 GPN1 SOAT2 ZNF790 LRRC14 PLAUR ZNF274 UCMA CUL4A HNF4A EYA2 A2M TRIM24 SRPK1 UBXN10 AKT2 VEZF1 NPAS1 ZNF10 KBTBD7 MYL10 SF1 RCAN1 CASP6 TAS2R13 ZNF593 KIF21B MSL1 LONRF3 BCL6 NAT9 STX10 MAGEA8 TIGD7 ATP9B TMEM69 RSRP1 ERBB3 ADNP MCM3 UBP1 BAMBI GTF2I SIT1 CNGA3 INS C11orf24 RABGAP1 HTATSF1 NAA16 KRTAP4-1 SPHK2 CALCOCO1 ZNF550 CORO6 COL17A1 TESMIN PTCD1 KDM4D BOP1 IL16 ZNF571 TMPRSS6 PPIF ZCCHC14 LARP7 LRFN2 TBXA2R ARHGAP31 ZNF3 CASK GNE TNFSF4 ZNF354B AHSP TRADD ZBTB35 CRY1 JMY UBE3A CEBPG NEUROG2 ZNF287 ARFIP1 PCDHB9 GPR25 C4BPB TCHH NFIA ANKRD11 ZNF704 FKBP14 XRCC2 DMWD DPF3 GTF2E1 TUB ZNF99 CCL17 NR2F6 ZNF385B ZNF561 ADGRA1 PSKH1 GGT7 MTMR1 TCF7L2 ING3 DHX16 PKP1 EMC10 GAS1 TGFBR2 CDH20 ZNF432 PACSIN1 ARHGEF10L CXCR3 PSAT1 PPIP5K2 DCX ZFP36L1 PVR CDK5R2 PGS1 IFFO1 RBMX PTPN9 KLK11 ZNF773 NSUN7 RGS9BP DENR ABCA1 CACNA1I USP25 SPATA13 TMC1 NEU3 ZC3H4 SALL2 SMAD5 P2RY14 SLC39A6 FCRLB KIR3DL1 CAMK4 GRM3 ELOVL4 SLC38A6 ZNF548 TRIM33 CLCN2 ZNF91 ZNF391 UTP11 CENPK TCIRG1 DNAJB12 SCARF2 CCZ1B GNPTG PAQR3 IKZF1 FAM9B LRRC37A2 USP43 TERT ERCC3 TMED2 TMF1 CTHRC1 SMC5 DIP2C ERCC6L2 CREB3L3 CAPN7 ZFP36 ACTMAP HMGXB4 INPP5J EMSY GNRHR FAM114A1 ZNF12 ZNF524 UBE2E3 ERCC2 FCN2 SLC5A8 IGF2BP2 NOP56 LONP1 TPX2 SEC24B FUT9 ZNF347 ZNF446 OCIAD2 LCMT1 ACADVL ZFR IL10RB ZNF215 DUSP15 NSG2 ZNF609 EIF1B FLOT1 DCST1 RNF139 CHRNA2 NOSIP HIF1A LRSAM1 SETD5 XPNPEP2 ZNF688 IFITM3 THAP10 BMP10 RBCK1 MAP4K4 AKAP8L ZNF266 LZTR1 ZNF227 CASS4 GUCA2B CDHR5 GPA33 KLHL40 FKBP11 HIC2 DENND2B KCNK6 RWDD2A ZNF569 MED25 AGPAT5 RAG2 PYCR1 CTBS CLIC4 ZNF384 ERLEC1 MATR3 NFATC2 FHIP2A ERC2 CFAP53 FCER1G AHCTF1 POF1B PTPRO ARHGAP6 ZNF665 SLC30A2 ADORA3 CCL16 RASAL2 CHRNA9 HCN1 PUF60 BLTP2 CCDC191 SPCS2 SNCAIP SNAPC2 CHD6 LGALS1 UBTD1 CCNI SATB1 CACFD1 KRT7 ACSM1 ARL6IP6 LY6G6C NCOA6 TENT2 BZW1 EZH1 CDX1 BIRC7 DPYSL5 GOLGA4 INAVA ZNF573 CTRL CUTC SLC25A36 GMPPB RNF39 HEMGN PDK1 SNAI1 SLC25A40 ZNF277 SERPINA2 DCXR RECQL CHPT1 ZNF567 LYRM1 INTS12 GIPC1 CPLANE2 ICAM4 IL36G GPR161 TYW2 TAC3 KLF12 NPRL3 DIAPH2 BRD4 ANXA2 ZNF304 UPK1B CYP11B1 PLOD1 BEND3 MYL9 TTLL10 C10orf95 AJUBA RUNDC3A ARHGAP32 NR2E1 RCHY1 KCND3 POLG2 HNRNPH1 AP3D1 PLAAT3 RBAK PDIA5 UPF2 AMBP INKA2 HTR4 PTPRC UPF1 CASR PPM1E NEUROD4 SNAPC4 TCF12 HTR1F GNL2 CCNT1 CA6 KRI1 CLDN4 ZNF629 NADK2 KLF16 MED24 ZC3H12A RYBP PTPRZ1 SF3A3 PABPC5 DYNC2H1 EIF3L CARMIL2 CBLC SOX14 PSD2 ARID1A DYNC1LI2 HAO2 ZNF611 TGFBI FTL LMF2 GRAMD2B FGL1 GRTP1 ZFP30 PRRC2C ADAMTS12 APBA2 NLRP10 TAF2 PRP4K ART1 SFMBT1 GYPB ZNF431 IL6 PAX9 RNMT GNG4 RFXANK CTCF KIF16B HERC2 PCNX1 HSPA12B PICALM HPCA ZNF71 ANK1 CCAR2 NEUROG1 AKT1 DRG2 EP300 H4C1 METTL26 HMGB1 GADD45G LDHB CNTLN ZFP62 KLF6 LHX1 ZNF280C RFESD HOPX SLC9A1 FBXL8 SLC6A1 NOC3L MMP16 DDX24 IFITM2 FUNDC2 LIME1 ZNF142 NPHS2 GABRA1 FBXW7 CRY2 PIK3CB MARK1 KRTAP8-1 BIN3 YTHDF2 MED26 INSM1 MTMR9 KIF14 SLC34A3 ZNF134 CLDN9 POLR3D CKM FOXN4 ADCY1 MACF1 MFSD12 CCKAR ADAM7 IRF4 PPP1R13L ZNF221 HOXC8 CCDC120 ZNF285 CEP68 FZD10 ADGRB1 ZNF334 KCNAB3 SAE1 ANAPC2 RRAD RNFT2 ENOX2 SENP8 FOXG1 STT3A GSK3B DTYMK PNO1 LYG1 PPM1D PFKFB3 PUS1 F2 CHUK TENT4A CYP2B6 SLC16A3 TM9SF1 G3BP1 ZNF589 PTGIR PRRX1 MMEL1 CIAO3 CMTR1 MAML1 MGST2 TMPO ERAL1 OLIG2 ZNF25 KRT12 LYSMD1 GALR3 MEPE ATP4A GCNA CDC34 OPRD1 RGS7BP KIF27 SPPL2A EXOC3L4 PCGF2 PTCH2 CD69 ASIC4 TREM1 FOXC2 PDE1B GARIN4 WDR19 ERI2 E2F2 BPTF ITGB8 KRT2 MYO1G DIO2 NSRP1 SGF29 DST CADM4 CDC25A KDM1A CRACR2A ZNF428 HOXC9 MKNK1 TMEM8B TMEFF2 DTX3L TPSD1 CDCA3 MTPAP HSF2 CYP4F12 TGIF1 IL17RA CYP1A1 ZNF407 MILR1 LAMA3 ELAVL3 AMN MARCKS CLEC3A TMEM74 CCDC85B HCN2 ZZZ3 ADAM30 ZNF473 FOXS1 YTHDC1 GRIP2 ZBTB7A PAGE1 EID2 BCORL1 PRAC1 ZNF112 SET POLR2G USP47 ZNF480 PLCE1 KRABD4 AMPD2 FDXR CSMD3 RANBP17 CHRNG VARS1 UBE2V2 UBL7 PRR15L SOX8 ZNF219 ZNF761 LEPROTL1 CCDC71 HOXB7 SLC30A4 PLXND1 ZNF692 TBC1D2B MYO10 BCL2L2 SLC1A2 P4HB ATXN2 SIMC1 TDRKH LY6E ALDH3A1 ZNF510 ITGA5 CDX2 CLEC16A SPTBN1 RFC3 TOR1AIP1 RPS24 ZNF224 ZFYVE26 DOK4 TSPAN18 TTC4 NISCH EFHC2 LAMP3 AGXT ZNF22 RBP3 ZNF778 KDM4A ESM1 TPM1 NR4A1 COPS7B NCBP1 AVP SLCO4C1 CREB5 COL8A2 HID1 AURKB RLF CNOT12 COASY RPL28 ZSCAN26 ZNF181 RSBN1 KDELR2 LHFPL2 ZNF318 RAB32 KISS1R ALKBH8 PIGU EIF4G3 PRPF31 ACSM3 FUT5 CCNJL CCNP GIPC3 SELENBP1 GFRA4 RAB5A KLRG1 SOX17 GLRA2 CNGB1 ZFHX4 DNM2 MPO FABP6 ZCCHC8 TANGO6 CCDC15 SYNE3 DROSHA CBX2 MXD1 ABITRAM RPUSD1 ZNF440 S100G SOX13 ARAF CPB1 YIPF6 E2F5 NKTR TCERG1L ZNF256 SHPRH CMTM4 CD28 EFNA2 FZD2 RGS4 FAU HMBS GJA10 PDS5B LILRB4 TRIM28 ACSM2B SNAP91 GCLC FARP1 GH1 CBL ZNF354C AMACR TVP23B ABLIM3 YBX3 CTNNBL1 ITGA1 ANKRD36B TSC1 MLC1 ALG10 NOX1 OBP2B CAST ALG5 BAHCC1 MTRF1 HNRNPR DCUN1D1 ELANE PIGC CD7 SOCS2 PSD KLK1 EN2 ZMYND11 CDKL1 C1S GP5 SLIT3 FASTKD2 STK35 PDE9A ANK3 SLC22A9 NF1 TTC17 H6PD ZNF74 ZNF676 ZSCAN12 DHX15 BDP1 SSBP1 NR0B1 LYG2 S100A7A ZBTB49 ZNF45 ALDH1B1 TPCN1 HOXD3 AGK ACE PELI1 NECTIN1 CNGA1 SMAD3 PMS2 NKX2-8 ETHE1 CREBL2 FAM107A VPS26B RMND1 CENPB PKN2 CDC25C PPFIBP1 SLC47A2 ARID4A HDAC1 FOXF2 RAD21 KLK3 RAPGEFL1 IGF2BP1 ADSS2 WDR37 ACVR2B ECT2 ADNP2 TNC ACOT8 CBLN1 SPATA31E1 DACH1 TRIM49 TOP2B KHDC4 SAMD9L MYH2 OR4D1 DHX9 CDC42EP1 ZNF816 PRAM1 LHFPL3 MRC2 GABBR1 SLC18A2 HOXA3 RNF213 DOCK10 TM6SF2 PANK1 ADA2 EPC1 ALLC SAXO6 DUSP1 INSR ZNF485 FAM120C PRRC1 LPAR5 IVL PAQR7 FOXN1 SLC25A12 DEPDC5 DKK4 TREM2 PLCB2 POLDIP3 SALL3 RWDD1 PLXNB1 COQ3 SUPT5H ABO GLOD4 ZFP2 SLAMF7 B3GALT4 IFITM5 PNMT DNAJC2 FGF5 EFCAB14 PARP1 ZNF471 APOC3 PPOX ZNF596 GYG2 TIPARP CSTF3 SCN5A NFKB1 FBXO10 ZNF585A HMG20A EIF2S1 MAGEA10 TPP2 CCL13 GPR87 RANBP10 NMUR1 BTBD3 DUSP9 ZNF606 HNRNPH3 CFAP65 PRKACB LIG4 FOXO4 SELENOV HOXB5 MYO1E SOX9 ZNF232 KIZ POGZ ABCB11 DIO3 SESTD1 ELP1 POLI RBM15B TENT5C TOX3 ORC3 BUD31

Column: 41419_2023_5788_MOESM3_ESM.txt--Unnamed_38
Caption: on five independent GBM expression datasets for all the human TFs [33] (Supplementary Table **S2**)  Supplementary Table S2
Genes (1055): CBX7 ZNF195 PALLD SLC5A5 SMC4 ZNF439 CDC25A KLF16 P2RX2 EOGT SMC3 ZSCAN12 TMEM163 LTN1 CAPN2 PRDM12 SH3GL1 FGFBP1 GH2 ZNF91 SELENOW PURG FTH1 CD1E GBP2 CHST10 SPTBN2 PRSS8 ACAD10 HOXB2 PRTFDC1 KMT2A ANKRD17 THAP1 MISP UEVLD TLK2 DUSP26 TRIM73 HDHD5 DSE GDI2 PSTK SLC16A7 NPAS1 ZNF33A CBL CLP1 GP1BB ATP2A3 TWF1 EPN2 RAVER2 PRRC2C ATP13A3 NPAP1 RELA PROZ C3AR1 TENM4 BTG2 EMC2 ADAP1 ANKFY1 ZNF485 IFRD1 SRY CALHM3 CABP5 IL18R1 RRAS HNRNPH3 TARBP1 FGF22 RUVBL2 SYNE2 B3GALNT2 CHTOP KLHL23 CBX1 MRPL11 LMX1B GTF3C5 KIR2DS4 MAP3K7 SEC61G BNC2 SEMA6A TMED1 B4GALT2 TUBGCP5 HS3ST4 AHNAK PHOX2A CPN1 MCCC1 PRRC2B FBXL8 ZNF224 EVI5L PRDM2 PSME3IP1 ZNF44 NT5M PARP12 AMY2B CD2 SPAG16 COCH PAXIP1 RNF26 SLC35A3 MYL4 SLC1A5 FBP1 SLC44A3 DOT1L MEGF6 ATP1A2 NAA11 SMYD2 PERP LSM14B NLGN4X FAM222A POLE2 EIF4ENIF1 VIM LCN1 RAB32 USP22 ARNT ZNF875 PPIA CELA2A HSPA6 PDE1B ZNRF3 MAPKAP1 LMX1A SERPINA7 CTH RCOR3 ZNF100 RFC3 RNASET2 EP300 TMEFF2 PHIP GARRE1 CTNNA3 ZNF444 VSTM2A RLN1 CDK3 NUCB1 SLC9A1 TAF2 MAP3K14 TMEM255B ZNF155 SLC35F3 BAG6 LEMD3 SLC5A11 CYRIB ZNF507 QTMAN HNF4A CEP95 TXNDC11 ZNF419 PIERCE1 ECM2 NFYA FOXN2 STXBP6 MSLN PAX3 U2SURP TRIR KCNS3 TPD52L2 MAGEC2 PDCD5 TFCP2 DCAF7 NUP88 LRP10 RING1 STRADA DAOA ZNF45 OPRPN POT1 HMGA2 SLC39A6 RHBDL3 DAPK2 TUT7 CACHD1 SLC35F4 GABRA3 PPP2R5B THEMIS2 RXRA TNPO2 SFI1 SF3B4 MAGEC3 ACSM3 MOB3B FTHL17 USP7 FZD9 ASB11 SLC10A1 IGF2BP3 SSX2 LYZL1 OGDHL DTNA CC2D1A UTRN DUSP9 CCDC25 ZNF547 WAC PCNX4 FCRL2 NMRK2 GPT2 RMDN2 GPER1 ZNF211 ZFP69B YARS1 TRIM27 DENND2B GALNT5 DGKQ TCF12 CLDN18 MYF6 NEUROG3 ZC3H18 GPR6 HOXC8 SRP72 GP9 RFC1 IFI30 SAMD5 ATXN3L PFKFB3 TKTL1 SUZ12 RYBP ADPRHL1 HTR7 RABEP1 ELMOD1 NPFF MSC ALOXE3 LRP6 TCERG1 PAFAH1B3 GSS ZNF608 CDC14B RMC1 BZW2 POGZ SGTA CLDN5 HOXD3 LRGUK TBL2 CCDC27 DIP2C CDC27 FAM50B DHX40 PCNT ADORA3 PRSS21 EFCAB12 PGAP1 ALPK3 CALCRL AMBN MC5R HOXC9 NTN1 IL21R C8B SMAD1 TMSB10 AZU1 ABRAXAS1 ATP6V1G2 PDXP ZNF596 RIPOR1 HDAC8 SPG11 ERAS ADGRF1 TBC1D14 FAM32A CDC6 ZNF721 ILRUN ZNF7 TBCB CLGN TRIM68 ZNF433 PIM1 BNIP2 ZYG11B PDHA2 PROC PLEKHN1 TRIB2 TBX15 RBFOX3 MPO MMRN2 GRIK3 GNB1 SUGP2 TRIM72 ELP1 CAMSAP2 HMG20B KDELR3 MIS12 ZFP64 SAP130 KLK10 ZSCAN20 MYL10 ZNF606 OLIG2 SFRP5 URB1 PRUNE2 MN1 PRPF31 ZNF526 TECTA ARFGAP2 KDM7A CNGB1 CD55 SMC5 ARIH2 H1-1 RALGAPA1 ZNF30 DENND4A ZNF213 NDUFC2 ZNF763 GRIA3 CABLES1 SZT2 ORAI1 LDB1 MAPKAPK3 CTBP2 CNPY3 USP6 TRAF3IP3 CD80 ODR4 ATF7 LCE5A CAPN11 CRTC1 POLR3B DSTYK ERF KLRG2 UBAP2L CDSN DNM1 PAN2 POU2F1 ZNF189 ZNF334 ZNF235 GOLGA3 CDC42EP5 PASD1 ZNF132 ZNF141 RANBP10 CHD3 SLC29A1 DDRGK1 SPTLC1 MACROH2A2 ABR MEX3D TBC1D9B ZNF525 NUCKS1 LTB RNF4 APIP ITPKC SUN5 EP400 HIRA SLC6A1 ADAM17 GSTA2 ZNF704 CBS PRRC2A GJC1 ZNF782 CFAP74 ADAM2 TAF1C ZNF426 ZNF678 RCN3 ITGA5 HOXA4 NELFE HYCC1 NKG7 APOOL FGF19 VRTN ADAMTS12 CENPU ZNF599 LIN7B EEF1A2 TRIM32 ZNF684 CBX2 TM6SF1 DDX53 CST4 EPHA4 CLIC6 CBLC GRN DNM3 CHMP2A HERPUD1 GAS1 JOSD2 NOTUM ALDH6A1 SYBU LCA5 HES2 RMI1 C19orf47 MAZ MSX1 FAM107B TRPC5 DPP4 BCAN MUC5B MECR KCNS1 CCDC69 CORO1B ZNF253 CAVIN1 TGM5 OVGP1 MYO10 CRYGS DLG3 DESI2 CRKL IER3 RFX2 BCAR3 SYNGR2 GHSR ABCB4 TBC1D10C SEMA4D PYCR3 KRTAP1-3 EZH1 HEYL GALNT13 ZNF215 GADD45A CTPS2 KCMF1 ALYREF CFI ZNF813 EEF2 MAP4K3 MYOD1 ETF1 MNX1 POLE3 CBX8 MAGEC1 KANSL1 ZDHHC18 ZNF232 HOXC13 CASP5 GLP1R MAP7D3 TAS2R14 ZNF266 AKT2 FOXA1 ZNF296 TRIM23 SCNN1B CPNE6 CLIC1 LRBA C8A NSL1 PAQR6 DERL1 WDR36 RBM26 IFNA10 SF1 MOS TIGD1 APOA1 AGBL3 SLC7A4 APOL3 KRT76 RNF7 GAST FBXO31 EN2 BOP1 ZBTB20 RGS17 PCGF3 KRIT1 KLK3 C19orf53 PPWD1 NEIL3 ZMPSTE24 ALOX5 ZNF571 CSRNP1 ZNF677 NMUR1 ADGRF5 BCHE CYP3A4 TSSK1B POLR2F ZNF529 SEZ6L VIL1 SDS TIMM8A RAD51C FOXS1 JAK1 MTHFD2L GRIN2B HOXB3 AGAP2 GADD45B ZNF738 CALML5 ENO2 PRKRA ARHGAP17 EPAS1 HNRNPH2 AMN GPR173 FRMD1 MAP4K5 EID1 OSBPL5 ITGB4 TRPA1 MYO1F ASB7 EFS MGST3 NDUFV1 DNASE1 FTSJ1 OBSL1 RBM22 SLC35E4 SIX5 TMEM121B TNFRSF1B TRMT10A VPS16 APBA1 ZNF431 DRD2 RBM23 F11 HRH3 CPT1A SIRT1 UQCRB KIDINS220 H2AX CENPM ZNF197 DGCR8 KCNA2 NPEPPS CMTR1 RHBG DDX41 OR4D2 SETD2 PLEKHG6 GPATCH3 ZNF79 TJP3 CCL16 LCOR ZNF229 ACP1 PDIA4 ZNF333 ZNF660 POMGNT2 GAA PIWIL3 KATNBL1 TM9SF4 CCDC40 LRRC41 FPR3 DLL1 HIBCH MORC3 CTXN1 CHST9 ZNF260 RBPJL CHRNA3 CDK5 KRT6C SCML2 TMC4 RAB11A CUL3 KPNB1 PTX3 DNMT3A SASH3 PQBP1 CYLC1 LRRC1 LMAN2 ARHGEF18 KIR3DL1 KCNQ3 CYP2W1 PCIF1 CIITA ASB5 LOC730098 NPAS3 DENND4B ERBB3 FANCA TACC1 CA2 BCR HHIPL2 GRM6 CDK5RAP2 ZBTB35 KLF2 LRRFIP2 STT3B CD8B CEP70 NASP TEPSIN SEC24D NUP37 MYH4 TRIM9 FGF18 ARHGAP11A TNFRSF21 GTPBP3 ACP5 SPEN TPSD1 KLKB1 ZNF428 ASPH ZBTB39 POLI ZSCAN25 PIAS4 HROB PIKFYVE EMSY TRAF6 PDIK1L INTS8 SLC6A4 ECH1 SPINK13 AMDHD2 PREP STK33 KCNIP2 RAG1 SNRPD3 RMND1 ZC3H4 CNTN3 DNAJC1 STIM1 GLCCI1 CNTRL EPB41L5 DSEL LYN ZCCHC10 GUCY1A1 COX20 SRPK1 SLC30A5 CD180 SOX21 PHF21B TYR ANO8 CCDC136 ANP32E ADM TIMM44 INHBC ZNF222 TRIM33 ZNF613 ERH EVA1B PRPF18 NCOA2 PAX2 LAMC1 PTK2 CENPE FOXB1 RPS21 RTL8C ADRB1 ARHGAP31 FLVCR1 MCL1 PCNX1 AGK KBTBD11 RPRD2 VPS8 TUBA1C NR2E3 LRRN2 POU3F2 EHMT1 PPP1R7 ZNF512B RND2 VDR ACMSD ZNF479 BRD10 ATP2B1 ADRA1B PER3 GBP1 PTPRA FGF6 NUP62 GYS1 RBM27 SELENOH SACK1A GRIN1 CA6 ZFP2 ACY3 GPR161 A4GNT FHL3 ANKRD40 OR10C1 CCDC174 CSRP2 COX6A2 TRMT13 APPBP2 GRAMD1C CHD7 CCL21 ZNF425 C12orf43 KDM1B ATXN2 SLC44A4 FASTKD2 SNX4 NDC80 NOX1 CEBPZ TCEA1 ADIPOQ CBARP TMEM45A ZNF177 SETD5 CYBRD1 ENG ZDHHC17 KDM5D ZNF273 ZNF653 AAK1 EHMT2 RBM4B PLAAT2 BOLA3 THAP2 NCOR1 DNAJC3 PLEKHF2 PRLH ANXA2 ASTE1 NFIX INTS6 FZD10 CHORDC1 KIR2DL4 TRIO HSD17B12 PLEKHO2 FAM24A WRNIP1 THRSP TMEM79 PDE9A HSPA12A SEMG1 CRYGA HNRNPH1 PRM1 KCNK10 ADAM9 DCUN1D4 FOXQ1 ZNF680 CD164 DBN1 SLA2 PTPN12 EPB41L4A RBBP6 CHST4 ZNF417 MRFAP1L1 MTERF3 GGN MED16 EHF A4GALT SLC24A5 ARMCX3 KSR1 ZNF587 TXK APOB PALD1 KIAA0040 NDUFS3 ANKRD2 MAK GTSF1L PSMB9 MLLT6 GOT2 CYYR1 LY86 TRIM4 ACTL7A HTR3A IL2RB POLD3 CEACAM3 ATAD3A KCNK15 CCN1 DPY19L2 MUC16 CTDSPL2 CELSR3 CELF3 ZNF43 MAPKAPK2 ALDOB POLG2 ADNP FKBP7 COPB2 TUBGCP3 SCNM1 IFT81 ANKRD13B IKBKG RIC8B HSPB6 GSC2 LHX3 DHODH ARL5A NFIA ABCD1 CAND1 RALGAPB SOHLH1 DRD5 LSAMP SCAF11 SPIB MYL1 SOX2 KCTD6 SRGAP3 CASR RBM5 CDH3 STARD7 PNN ZNF418 NFKB2 MLLT1 THAP9 RPAP2 GRB10 BCORL1 C2CD2 NOL4 ZNF471 ECI1 NR5A1 AHDC1 SINHCAF FER TCF3 MRS2 FBXO46 TEAD4 ATG3 ZNF675 LAMA3 SRSF4 PA2G4 TPPP2 ITGA10 EFCAB14 KBTBD2 ZNF543 UPK2 LAT ZBTB16 ANKRD11 IFI44 ZNF77 SCN4A PMM2 RHOJ DBX2 POU6F2 AGRN UNC45A RPL3L KLK12 RNF122 DDX39A RACGAP1 MDFI ITGA11 ZNF664 PYGO1 WDR91 ZBTB1 ATP9B MAU2 BOD1L1 CXCR3 ADGRL1 LEMD1 ZNF696 HCN1 ARL6IP6 DROSHA KRT83 TAF7 FGB PLEKHM1 OR2G3 SMAD5 SEMA3E NOTCH1 HOXD10 SRSF12 SHOX2 S100A2 SNRNP200 COL16A1 DHTKD1 ZNF564 IFT56 GSK3B FCRLB VPS13D TMEM167B LGI1 CHMP4A TSPAN3 GALR3 MYCN CSMD3 USP11 RAB33A CSTF3 HOXC6 CRX

Column: 41419_2023_5788_MOESM3_ESM.txt--Unnamed_39
Caption: on five independent GBM expression datasets for all the human TFs [33] (Supplementary Table **S2**)  Supplementary Table S2
Genes (1033): ZNF671 EPS15L1 HEY2 CEACAM3 ZNF493 ZNF440 TRIB2 CFD PLA2G2E EIF3K ZNF318 TDRD3 FAF2 ZNF397 UBE2N ALDH18A1 PADI2 GPR153 AKR1D1 RHAG MTARC2 PIK3C2G FCAR GPN2 RSL1D1 CCDC69 ATG12 GSK3B LSM14B INVS HNF4A KDM3B TMTC2 ZNF584 JAK1 PARP14 IFRD1 SRCIN1 NR1H4 ZNF45 ATP6V0E2 ZSWIM3 RUFY3 GTF2I GEMIN7 NCOA2 PUS1 RPRD1B GJC2 RTL10 NME3 FRMD8 ZBTB35 KLHL23 SOX15 BCL3 ZNF557 TAX1BP1 BRD4 CHKA HCAR2 NF1 BCR ST6GALNAC4 RCOR1 CAVIN1 HOXC12 OR1D2 ARID4A ERC1 OBI1 CYP27A1 DSG3 PATZ1 FABP1 WNT16 PGBD3 WDR13 CRB3 OSCP1 EGLN1 SLCO1B3 TOP2B CRMP1 ZMAT1 SARM1 SRRM2 GPI ENTPD3 ZFP36 FLRT1 GLP1R LTN1 MEPE CCT4 CENPC ADM2 CCN2 FAM221A ATF6B PARS2 TRIM39 TJAP1 TLE5 PKP1 SPDEF TRUB1 RBM12B CUEDC1 ZNF799 ATL2 SV2B BPNT2 INSM1 FCHO1 YTHDC1 FANCC TRIM24 SPINK13 TRAM2 COL19A1 BCL2L14 NOX5 CHAMP1 REEP1 GSTA4 ANXA9 SLITRK3 SSX7 CCL27 GFI1 PRR15 PHF2 WDR19 KRT33A ZNF77 DOLPP1 LRRN4 KAT7 NFATC2IP RSBN1 FOXC2 SACK1F NFU1 PHACTR2 DRD4 GSPT2 KRTAP3-1 SHOC2 ZNF574 SLC17A1 GALNT18 ZIK1 CD1A PGPEP1 CD27 ZBTB43 CDCP1 RAPGEFL1 ACTL7A NFIC HPS4 RPA1 FARSA RIMS3 TCTN2 ZNF546 WFDC13 TRAPPC1 CSNK1G3 PHF21B GSC2 GPX4 SHQ1 VPS13B CCL19 ZNF304 GTF2A2 FGFBP1 TIA1 FGF9 TMEM68 TREM1 HOXD8 ING5 SCN8A MYG1 CD1B ING3 CLEC16A MTRFR SFSWAP DFFA ARMC1 ZNF681 MAP3K10 LRRTM2 SMG1 CYP2F1 TRRAP OGA IGF2BP3 SOX11 MRPL48 MRGPRX3 SRSF3 NOXO1 ERBIN ATP4A SELENOW RGMA WSCD2 ZSCAN9 GP5 MRPL38 ALG10 PICALM PRP4K SLCO1C1 FYN POU3F2 NODAL ATP5MK CUL1 BCLAF1 ZNF544 LPL CHD7 CPS1 NIBAN1 AP3S1 NOP53 F5 ZNF441 MAP1B SIAH1 PLA2G2A AQP8 HNRNPA2B1 SPX SPEM2 ZNF175 TMOD4 CLSPN UCN3 PUS10 KDM4A ZC3H3 JUP RAX2 LRP10 ANKRD12 SLC25A36 FOXC1 RGS16 FLRT3 NDRG2 ACADL TMCC1 CCT8L2 CHGB ZNF169 ANGPTL3 ZNF627 MRPL34 SERPINA4 CLDN14 DTD2 APOA5 HDGF PCDH11X TP73 MYO1B MS4A3 PLXNB1 RBFOX3 AMMECR1 NUTM1 IGFBP5 PGC RHOT2 TMEM167A CCL25 GPS1 NOTCH3 ANKS3 TBKBP1 C11orf24 HTATSF1 CETN1 BMI1 ARHGEF7 PDPR DMWD CDKL3 DDX47 CYP1A2 ZNF16 C5AR1 SLC38A2 DENND1C DDOST ZKSCAN4 PPM1D ALDH6A1 KLK3 TUBB2B NRBP1 ZFP69B PSAT1 SDR42E1 KIF2C SPI1 MTERF3 MAP4K5 FBXO10 FGF22 SNAPC1 ZSCAN26 MND1 ABCG5 TADA1 TDRKH C20orf96 CSNK1G2 SUV39H2 DNAJC13 HMG20A MLNR BDP1 ZNF485 PTPRZ1 SMYD2 TMEM94 CCT6A RASGRF2 ASTN1 PTK6 HNRNPA0 KIDINS220 CALN1 ZNF22 FNBP1L NSD2 MON2 CDYL DHX29 MYBPHL THUMPD3 NUDT12 CARD10 ANXA11 SLC35E3 CTCF PPM1B LHFPL4 ANXA4 SGCB NEK3 DNAJC11 DROSHA ZHX2 MAGEC2 ABHD4 ENTPD8 ZNF429 FOXN4 SOX8 HOXD10 GTF2F1 FOLR3 ZNF367 ZNF212 TSSK6 ADGRL1 ADPRM LIN54 GABRB1 ABCB11 CWC27 DKK4 ATE1 TGFB1 ASCC3 ABHD2 HECW1 SUCLG2 CAPN7 GPR156 GGA3 CCDC14 KMT2A AASS MRPS34 ZNF496 EHD2 DHX16 USP11 ATOH1 GDF2 EML5 CTNS AKT1S1 TOP2A TAF6L TBC1D9 CDK8 VAV3 SERPINA1 DNAJC16 SEC23IP NFIB ZNF146 KCNQ3 ITPRIP SPAG9 ARID1A C19orf18 ZNF772 PLEKHF1 KIF11 HMGN4 LPP FEZ1 AKR7L NBPF3 URGCP YLPM1 ILF3 HNRNPH1 BAZ1B EMILIN3 CTH SAMD4B CCR10 CCT2 BMPR1B XRCC1 FANCM FKBP6 ZNF140 SLC5A7 QKI CRAMP1 RNF144A RBM4 HDAC1 KIF14 ATF6 PCDH17 FUT9 KCNK5 CLN8 JAG1 SOX4 ZNF587 CYYR1 EEF1G MAN1A2 CD248 GUCA2A GBP1 LIN37 ZNF354A CA3 C3orf62 DBF4B PRRC2B TESK2 ONECUT1 MED25 SLC39A4 QSER1 TRIM67 ALOX5AP HOXA5 CLTA BLMH GLRX ATP1A3 LGALS9 RAB25 SHROOM1 ZNF282 STARD6 GDPD1 DIP2C CNTFR POMT2 HOXD11 ADAR LHFPL6 SYNCRIP DNM3 LARGE1 AMBP ZNF776 CYP21A2 KDM1A ADNP MCL1 THOC1 AMPD1 MNT SFR1 ESR1 ZNF83 GH2 VGLL1 TUT4 CENPF C1S OPA1 HRH3 DDX5 NR1H2 KRTAP4-11 SALL3 CDX1 CSF1 FUT3 RASSF4 ARPC3 FOXA1 PNOC PDGFA PPFIA3 SLC6A3 COL6A3 PAN3 C22orf15 TRIM50 ARHGAP33 CCDC86 MAPT TRIM33 TSPYL4 ZNF649 ANKRD36B WDSUB1 CLCN6 RNF13 ADD2 SLC17A8 SNAP23 TP53INP1 TIMM22 GLDN SRSF1 KRT24 SPEF2 BOP1 NARS2 HCN4 SPIN3 PISD LAMC2 LPAR3 ADCY7 HTR1E KLK1 ZNF439 TRIP6 ORC4 IL36A CBL GTF3C5 VSIR WDR82 MOGAT2 CLDN9 DENND2A NCR3 CAMKV SRY GNAI3 PDXK SPIDR CACNG3 PLA2G7 NDST1 ZNF442 MICALL1 HOXC4 CEBPE LAMC1 ARMCX1 ASXL3 GZMM P2RY1 PPP4R3B SAP30BP RGPD5 MSANTD2 ANGPTL7 ANGPT4 TNFAIP2 CDK2AP1 ZNF225 APOA1 MAST1 TMPRSS6 TRAM1L1 WNT5B AQP2 GEMIN8 SSTR4 GPA33 ARHGAP35 SLC12A9 DMXL2 UBE2J2 LY6G6C CROCC DBN1 SOX14 SP110 PIP5K1C ADNP2 MAD1L1 ZCRB1 BTG1 AGBL5 TIMM13 HEATR3 TIAM2 PCDHB12 MARVELD1 ZNF527 OR11A1 CHD9 SPATA13 SCPEP1 LCE1D ADGRA3 ARHGAP28 REPIN1 ZNF536 PDE8B RAB2A CSNK1A1 URB1 DZIP1L MYT1 DYRK4 SIX5 AMOTL2 ATP8B1 HELZ THAP9 ZNF554 GID4 MEOX1 PIPOX S1PR3 CRCP ZNF678 ZNF112 HEATR6 ATG16L1 CYP1A1 LIPC PAPOLA LAD1 GABRG3 KRTAP4-1 SLC2A1 EFR3B CELA2B ARHGAP25 GALR3 CEMP1 MIB1 SACK1G ABCC2 JAZF1 PTBP1 UNC93B1 FBXL17 IL11 PCMTD1 NUP62 PRAMEF2 AATF PKMYT1 AP3D1 TSKS CD226 PTCD3 GYS2 FBXL19 CHURC1 FAM9B ZNF641 ALPG CD79A ZNF473 HSPBP1 ZNF420 G6PD CYP4A11 RIC8B SIKE1 OBSCN IFI30 WNT1 ZNF326 CACNA2D2 FRMD1 COLGALT1 ITSN2 WDR41 TAAR8 ERICH1 MAU2 FERMT2 ARHGAP32 MAS1 TLX1 GABRA6 HES6 PCIF1 CHRM2 EPCAM CA12 RNF39 FZD3 NLRC5 ZNF81 TSHZ1 MYNN MSC AFDN CIRBP RAB3GAP2 RPUSD1 UGT2B4 C19orf25 RAMP2 NR4A1 KBTBD2 HSD17B11 LRRC61 PPP1R15A SRPK1 WDR55 GOLIM4 NVL YIPF6 EIF2B3 ALDH3B2 POGZ DYNC2I2 MACF1 CDX2 RFXANK ZNF426 MSRB2 ADAM10 KCTD11 RNF40 PHLDA2 SACS SOCS7 ZNF17 LHB ECM2 PER3 CTNND2 ZNF611 TAS2R19 MICOS13 OR10AD1 MED12 CTSG GPM6A SMG9 AP1S1 HPX ADRA2B CALHM2 PRRC2A TUBD1 NTS ARHGEF39 ZNF337 PTPN13 FAM120C SLC6A4 LAMA3 IHO1 PDPN CA9 INA SFRP5 CPAP MEX3A TYR PTPN12 ZNF430 HCLS1 EIF3D GSK3A CAV3 OSER1 OGFRL1 SHROOM2 RHOXF2B ZNF579 RBL1 TMEM256 UBR4 AP5S1 LHX5 WASF3 MNAT1 CALM3 TUBGCP4 FAM110A NAA16 TJP1 NCKAP1L KIZ PDCD11 BASP1 TTC9B ZNF565 CDK3 GP1BA MTF1 MBOAT7 GIPC2 TEC OR2T12 AIF1 COL4A3 NTRK1 PLCB2 CDH24 CD300LB PDSS2 AZU1 RPL6 CEP57L1 CALR SNX15 PWP1 CAST SMPDL3B ARCN1 IVL ZNF606 KLHL21 SUPT6H DDX54 CTHRC1 CKAP2 ZNF35 DDX28 CSRNP3 RECQL4 SOX17 PRKD3 ANXA13 SPIN2B ITPRIPL1 KCNA2 UBE2G2 AGPAT5 LCE5A CNBD2 TGFBRAP1 RASGEF1C ZNF789 ASH1L ATP13A5 LIMS1 RSF1 ATM PEX2 FBXL12 ZNF570 CD22 SENP7 RALGPS1 GPX2 CLASP1 TM4SF18 APOBEC2 CXCL16 SALL1 ERCC2 AIRIM PEX1 SMARCC1 HOPX KCNA4 GARNL3 MGAT5 MYH9 FNDC3B OR5I1 NUPR1 PKN1 MTMR3 PTGS2 RNF138 PPP1R3D ANKRD7 RBBP4 CSF3R KIF3A IRX4 NAIF1 OR1A2 SPPL2B ZNF84 TRIM51 PPARGC1A ING1 CPB1 COL5A3 ECSIT RPS5 NAA11 CCNG1 RNF207 FCHSD2 SNRNP35 KCNJ12 AASDH LRRC19 LY6G5C DQX1 ZNF444 GPT2 PDAP1 EP400 SEC61B COIL ZSCAN32 PHC2 LECT2 SMAD4 FOXA2 ID4 TMC4 EPO H2AC8 AURKA ZNF585A MAPK8IP2 POLI MYH6 ABHD10 HERPUD1 KLF17 PKLR RBM5 NUDT22 TNS3 TTYH2 TIMM44 NTAQ1 PLA2G12A LUC7L2 ADAMTS6 BBS2 ZNF134 STXBP2 ITPRID2 MED6 COX6A2 FKRP CDK5R2 YBX1 B3GALNT2 KLK14 GPX5 AFF1 DDX49 PRAME ZNF614 ZNF510 ARTN FOXS1 USP7 SORBS1 MARK1 ZNF721 PRG2 CD93 NPBWR2 MOCS1 DUSP9 GLUD2 EGFR PPP1R3B VAMP5 DSE FOSL2 SF3B4 CTDNEP1 MNS1 CDC50A WBP11 ZFAND2A HLTF MARCKSL1 LAMB2 PRSS23 TNFAIP8 GPR151 MAGEA4 PEMT RAI14 RER1 GCNT4 MASP2 MAPK9 BSDC1 CEP68 ZNF507 GABPB1 EMSY ADAM8 NCOA1 CDC37L1 LY6G6F CD109 TULP4 TCEAL9 PDIA4

Column: 41419_2023_5788_MOESM3_ESM.txt--Unnamed_40
Caption: on five independent GBM expression datasets for all the human TFs [33] (Supplementary Table **S2**)  Supplementary Table S2
Genes (1054): SP4 KRIT1 TUBAL3 DDX42 CHAT GRIK5 CLCF1 TFEB RABAC1 NAA35 RARRES1 CLEC10A NACC1 ATP1B4 MXI1 VCPKMT FBLN1 MRPS7 MAGEA4 FGB PCDHGC4 KDM5B MR1 LENEP STRADA UBXN11 ZNF583 PPP2R5D CHST10 ZNF260 TRIM22 APOA4 OTUD3 CADPS ZNF668 KLRC4 TAF4 METAP2 TNPO1 CSTF1 DENND4B HTR5A PRAME TFDP2 TRA LRP8 ARL14 PRKAB1 GPR65 PLCE1 GPC1 GDA LARGE2 DMXL1 UBE4A FAM89A ACKR1 KDM4D FLNA TOB2 ANAPC2 TDO2 PRRG4 PLXNA4 CLCC1 TEFM EXPH5 PGGHG DCAKD RAB22A PITX3 MSL1 PABPC3 ZNF711 DYNC2H1 FGF4 MRC2 ZNF138 RRP8 RPIA NOS2 KHSRP ZNF195 CD70 IL4 POLD4 NSG2 ZNF253 GMEB2 TUBB6 CCDC78 TP73 CLCN2 NAE1 ZNF107 PHF21B CUL2 ZC3H7B WDR64 PNISR STK10 SOCS2 THSD7A NKIRAS2 USP43 SLC12A9 CDYL SBF2 ZNF235 CDC34 CD248 BRD8 LRRC41 FERD3L ZNF273 ZNF510 RUBCN NFXL1 TAF11 LARS1 NR2F6 GKN1 LCOR EHHADH ZNF48 BRS3 RMI1 OGA PRR30 SRSF3 ASIC2 WFIKKN1 LAMA1 SF1 BRI3 MED13 CAPG ASNSD1 CD7 HIVEP1 ZNF471 BTNL8 DCT SFT2D3 LAIR1 ALDOB MTA1 KLK1 ABCC1 ANO3 OR4F6 ZIK1 MAK CALCOCO1 ETV6 PNN TMEM35A GINS1 ADAM11 NIPBL COLEC12 BHMT HOXA5 MEPCE ANGPT1 HCRTR1 VPS37B PRSS22 RNF26 ST14 EVI2A PCBP2 ZNF197 OR10G3 EPB41 MYO1E TESMIN VAX2 CDC37 DHX30 TMPO EXOC2 RPP25L NEUROG3 ZNF140 IFRD2 EBP SLC71A1 FAM193A HNRNPR CABIN1 ZNF473 SYAP1 KIF1A EID2 CFB KDM4A FAT3 ATP8A1 LBH MEN1 MTA3 ZMYM4 DUSP9 CDC50B EPHX1 PCDH8 KIAA1755 ITGBL1 ALDH3B1 MACF1 SLC22A14 IGFALS SYT8 TGM5 CCNJ DMWD NR4A2 ZNF532 KLK3 ADGRF1 ZNF85 RPLP2 PLS1 RAB11FIP3 ZNF653 LRP10 ZNF227 CSTF2 ZNF248 SERPINA7 ATP2C2 SSBP3 YBX2 SIX5 SMIM43 TRIM11 SLC12A3 MEOX1 POGK KIR3DL2 OLIG2 ZNF217 SLC1A7 GPX8 ZNF486 JPH3 PRDM13 ZNF682 H1-7 HOXA6 SLC7A3 TIMM17A C6orf118 TUBGCP3 CREBRF ZSCAN22 ABHD17C DNAH3 FCRLA MEF2A HRH4 TRIB1 ZNF155 VDR CAVIN1 UNKL CLASP1 DUSP15 ARHGEF1 PARP2 DYRK1B ARL8B PTAFR INHBC EMC7 SPDYE1 RALGAPB ZKSCAN7 KLF2 TNIP1 CACNB3 ZNF419 OR3A1 GPR156 PPIC IL23A ARHGAP5 LDHA LRRC58 ALOX12B ADGRB1 CCDC85A ARFRP1 CSRP1 NFATC3 NUP188 CSPP1 ATP6V0A1 TSPAN33 UBXN6 IGSF9 BRWD1 PCDH11Y CRMP1 AKT3 ZSWIM5 MCUR1 PELP1 ZKSCAN5 GJA9 P2RX2 GPR135 GBP5 CAMLG TRAF3 AVPI1 FBXW11 OTP GOLPH3L GTF3C3 PDAP1 CD55 NDC80 MTHFSD GPR21 PITX2 NRF1 CYP2A6 CASP1 KLHL1 TSC1 ZNF585A RORC KAT7 C19orf12 ZNF442 SNRNP200 BACH2 RFC1 WNT16 VEZF1 E2F1 MCHR2 GLOD4 GPR68 PCSK5 ITPRIPL1 BPTF XRN2 DDX18 TCF3 ZNF501 FLT3LG PROSER1 VAMP8 GDI2 FOSL2 SCAPER ESRP2 TLN1 HAO2 CREB3L1 SLC16A10 CLEC7A SPG7 ZNF407 ZNF446 WAC SIX1 CHCHD4 STAT2 FMO5 MTCL2 ZBTB14 SLC16A4 ZMYM3 DPY19L4 PPARA RBM12B E2F7 PHKG1 ZNF43 DNAJC25 KCNIP2 PDPK1 CD164 IGSF1 PDGFRB FBXO42 ANKRD24 ZNF433 ZDHHC17 SCGN STEAP4 PLOD3 DIAPH1 DDX41 GLRB PRDM10 ZNHIT6 TNFRSF1A C6orf15 CIMIP4 IFT43 COG2 RFX4 POU6F1 HSPA6 H2AZ2 ARHGAP35 SRP72 C1QTNF3 CYP51A1 GRB7 CITED4 FZD8 RBM10 RNPEPL1 SOCS4 SETD6 ADAM22 NEU4 ZNF528 KCTD3 RIBC2 GRM5 IL17RE PDCD2L GIMAP6 SSUH2 SPPL2B SARM1 TRIT1 NOL8 UPB1 SIPA1 LARP1 DRC5 PABPC1 GFRA4 SPRY1 ATP6V0A4 ZNF549 COL8A2 SLC12A6 ANKRD2 YJU2 BCLAF1 ZNF358 POLR3A KLC4 NELL1 ZNF701 SFXN4 MSH4 ELOVL2 PDK2 NFE2L2 GRIN2B EXOC3L2 MAP3K20 EPHA1 CHID1 SLC1A2 ANG PRRC2C SOSTDC1 TMED5 PGLS ALG6 RPAP1 SEC24B CALY CENPB RRN3 PIWIL2 DHX15 LCAT PDGFA NALF2 DEK ERN2 ALOX5 ZFP82 RARA CBX8 TRO LIME1 LRFN1 KCNH2 UBA2 HAP1 ZNF354A GGCT ANKRD36B ASB13 RBMS2 DOCK2 CTF1 NCKAP1 POLG2 CALCR CASC3 HSPA2 KCNK5 ZNF175 SUPT7L RPGR CHRM5 FBXL8 REM1 GLI2 F2 PDIK1L NUCKS1 POLQ ETAA1 SMAD1 GSK3A CAMSAP2 CRX ESRP1 CHIA DUS1L AAMP RNF43 TULP1 SLC47A2 PIAS4 HIP1 C6orf141 RPA1 MBNL1 ZNF79 ZNF763 PHF5A OPRM1 ZBTB6 EYA2 GOLGA8A DEFB103A CCDC174 SOX13 POLR3B TTC19 HOXD11 PGAP1 OSGIN1 KRI1 TNPO3 ADAM15 SPAG6 CCNJL CARD14 DNM3 AGFG1 BMPR2 RUSF1 ADAMTS1 CCT2 ZNF230 YAF2 FHIP1B TADA2A SURF2 CHMP2A UCP1 TMC2 CLEC16A KIAA1549 ZNF223 CEACAM1 SLC38A9 ALS2CL TAF7L BMF TUBA1C KIF20A HTR1E PXMP2 MAT2B FGF23 RNF207 CABP2 C21orf58 ADGRG1 ZNF677 SLC2A2 FTCD MROH6 PHF2 TNFSF10 BAX C1orf105 HOXA9 CCDC172 ADNP2 SMARCC1 NRBP1 PTPRB COIL PMEPA1 TIMM50 RFC2 CGRRF1 PCMTD2 CD8B GP2 SRD5A1 CPA2 NFATC4 ZNF324 NID2 SCML2 GNPAT DRP2 ATP13A1 KCNH4 ZNF681 PRLH SLC35F5 TMEM67 DNAJB13 SPTAN1 EBNA1BP2 LRRC37B CHRNB2 BEND3 ZNF669 LHB CEP152 YWHAG GPR87 CTDSP1 YES1 HDGFL3 GLYATL1 HFE KLK10 SLITRK2 MVK RABEPK TNFRSF19 LCLAT1 FRMPD1 PACS1 ZNF667 ZBTB24 PLEKHM1 IL4R OR2F2 ZNF225 ZNF529 ZNF543 ANO9 LNX1 SLC39A10 JPH1 KIT MAGEC2 CDK5R1 AFF2 NAALAD2 ADAMTS19 HDHD5 RREB1 EMX1 FLYWCH1 GCN1 KDM1A HSBP1 MIA3 ZNF652 SRMS SPMIP8 GARIN1A GLCCI1 MAP3K6 TCTN3 NEUROD2 RGR OTUD4 CHD2 IKBIP PCNT MRPL13 TRMT5 CCL1 C1orf74 GEMIN7 ADRA2B SMAD2 PFN2 PCGF3 DOP1B APOA1 CD1E BOD1L1 YTHDC1 DNAJC2 POSTN PTK2B PROX1 AKAP8L CNR1 PCM1 DNAJC24 RBM23 DNAJC21 MAP2 MEX3B AKT2 GPATCH8 TMPRSS6 AP1G1 JMJD1C TUBB1 CTRC PPFIA4 GADD45B P2RY1 IER5 NOTCH1 KRTAP5-1 ESAM MIS18BP1 AVPR2 PRP4K NLRX1 HOXC9 PAPOLA PTMS USP42 SACM1L DPEP2 DYNC1H1 ARMC7 DLX6 BRD4 MCFD2 ANKS1B AP1M2 FETUB AQP2 CXCR4 GP1BB SUPT5H STK38 FBN1 FBXO9 SAFB2 TSPAN3 REST ARSJ ALG9 GAL3ST4 ZNF527 B4GALNT3 ATP2B2 ZNF606 STK4 KMT2A CYP21A2 ZNF491 TFE3 FSTL1 SEZ6L GTF2H4 NOXRED1 IL15 GAGE1 GPLD1 HIPK2 MAN2A2 BNIP2 PDE4C PLXDC2 A2ML1 ACAT1 CEACAM21 MYOD1 CLK4 RPL3L ZNF57 MTF2 MLANA ZNF33B ZFAND3 KCNN1 IL12A EP400 USP7 HOXC6 ARFGEF1 HEPACAM CYTIP TNFRSF10A TCERG1 SUN5 NOXO1 ZNF211 TIMM44 SLC30A9 TNFRSF10C GPA33 ZNF222 ABCC2 RNF151 TMED1 MARK1 NOC4L SUPT16H EPS8L2 UBE3C DOCK9 NEK9 SLC39A4 IRF8 MYRFL SHPRH DBF4 BTN2A2 FZD5 MAP3K9 MATK ATG5 MYL1 HMGCR SRRM2 SMCHD1 ZNF572 ZNF331 HSDL1 DLC1 EEFSEC NDEL1 PSMD7 ZNF468 TFAP2D DHX58 IL13RA1 TPSD1 CTNNBL1 CNPPD1 NUDT12 ZNF484 ZNF823 FAM76B HMGN3 ZNF875 NR1H4 NOS1 MKRN2 MSMB ATAD3C APOLD1 PM20D2 FZD3 ARX ZNF181 TIGD4 ADAM10 RTN2 ANKDD1A GIGYF1 ANKRD53 SLC52A3 TOR1B WDR5 KRTAP1-3 TAPBP SRRM4 PTMA TMCO2 CELF3 GRAMD2B BFSP2 CHCHD1 LARP4 CAP1 CAB39L CDCA7 SLC5A10 DIP2C HSPE1 HIP1R EMILIN1 DPPA4 ZCCHC14 CIDEA SLC25A32 COX20 WASL MRPL18 BDP1 MS4A3 CERT1 RPRD1A C12orf43 CAPRIN1 PAEP ACBD6 FAM161A USP3 LTB4R2 SUGP2 ADCY2 ELMO1 LCT KCND2 STH MAU2 TTI2 TAF1 DOT1L LAMB2 MEX3C PRM2 PKN3 B4GALT4 RBP4 TMEM255B TGS1 THAP12 TSNARE1 CCL11 EGLN1 GRID1 DPYD ARFIP1 EDEM2 ATP7B RPGRIP1L MCL1 TRMT2B FANCA PRG2 PDIA5 DHPS INS BMPER NAMPT LRRC43 TIGD1 MORC3 ZNF180 NDST4 RRS1 TAF15 WDR20 SEC31B ZNF665 JADE3 KIF23 ATM ADGRL3 ETV2 SUMF2 ZNF507 MYO7B CNNM2 NXN ADCY7 CCDC15 PPL CACNA2D4 CHUK ZNF133 SETD5 TRIM15 FOXO3 ZNF671 VEGFA A4GALT FUBP3 HSF2BP NR2C2 FOXB1 GRB10 TEK ZNF354B ART4 CNIH1 RHOC DDX21 CD2AP CAD ADAM30 CIMAP3 KRT4 ZNF571 DMRT1 PALD1 CCR4 BTBD9 RPUSD1 SKIC3 AKAP13 POGZ NSD3 MSANTD2 CEP192 SPATS2 BIRC6 A3GALT2 ACTL7A EPN2 ZC3H4 ADRB3 NTN3 MX1 MICAL3 PLEKHO1 OSGEPL1 DNAH8 GNA15 ZNF177 ZFP41 TFF1 PHOX2B SIRT1 TAGLN2 VASH1 FCER2 F8A1 UTF1 PLEKHB1 DHRS2 MCTP2 DYNC2I1 PDGFRL ZNF397 PROM2 FAAP100 DOCK7 GINS3 CHST14 SF3B4 GALR3 SAPCD2 PLIN1 FKBP7 TRIB2 GCK TGOLN2 MAGEA1 CCL16 TPSG1 CHD4 ACIN1 PAX9 EGF C3AR1
